Source: Rummagene, which extracts columns of genes from supplementary tables. Genes are given as human symbols even where the study used another organism, and not in the table's order.

Genes (39): ABCG1 ALK ALOX15B ARHGEF5 ASGR1 BMF CD37 CHIT1 CHRNA1 COL5A2 CRELD2 HEG1 HES2 HMOX1 HS3ST2 KCNA10 KCNA2 KEL KLHDC8B MADD MME MS4A14 NR1H3 PDE8A PECAM1 PER3 PKD2L1 RARRES1 RASGRP3 SAMD4A SEMA3G SLC16A1 SPARC SPRY1 SPTBN4 TDRD9 TMEM163 UTRN ZNF589
Column: jci-136-197311-s265.xlsx-S10-Supplementary_Table_10_Milk_fat_globule_differentially_expressed_genes_from_a_comparison_of_participants_with_BMI_25_versus_BMI_25; jci-136-197311-s265.xlsx-S10-Unnamed_1

Genes (22): AKT1 APOC1 ARG2 ATP5F1D B4GALT1 CES1 CREB3L1 CXCL8 FASN FOXO3 GATA3 GPT HMOX1 IRS1 MRPL12 MRPS26 NDUFS7 SPN SREBF1 STAT5A UQCR10 XDH
Column: jci-136-197311-s265.xlsx-S11-Supplementary_Table_11_Association_of_LAR_with_MFG_gene_expression_on_postpartum_days_2-5

Genes (66): AKR7A2 ANXA1 ATF3 ATP11B BATF2 BCL10 BHLHE40 BIRC3 BTG2 CCNL1 CD55 CHORDC1 CLIP1 CLK1 CPTP CXCL3 DDIT3 DEGS1 DUSP1 ELF1 EVA1B FDPS GEM GPR155 HDHD5 HES2 HMOX1 IGFBP2 JMJD1C JUN KLC2 KLF6 LSS MAFF MARCKSL1 MED12L MED16 MT1X MVD MXD1 NDRG1 NFE2L3 NFIL3 OSGIN1 PACS2 PMAIP1 PPIF PSCA RABL6 RCAN1 RESF1 RIMS3 SCAND1 SGMS2 SIRPB1 SLC19A2 SLC20A1 SPRY1 SVIL THEM6 TLE2 TNFRSF12A TRIB1 TSC22D2 ZBTB43 ZFP36L1
Column: jci-136-197311-s265.xlsx-S13-Table_S13_Milk_fat_globule_differentially_expressed_genes_from_a_comparison_of_participants_with_high_vs_low_serum_C-reactive_protein; jci-136-197311-s265.xlsx-S13-Unnamed_1

Genes (974): AARD ABAT ABCA1 ABCA13 ABCA3 ABCG1 ABCG2 ABHD11 ABHD2 ABHD5 ABTB1 ACACB ACOT1 ACOX3 ACRBP ACTB ACTN1 ACTN4 ACTR3 ADAMTS9 ADGRE2 ADGRL3 ADGRV1 ADHFE1 ADM ADM2 ADORA2B ADPRHL1 ADRB2 AGAP5 AGFG1 AKAP3 ALDH1A3 ALDH1B1 ALDH2 ALDH6A1 AMD1 AMER1 AMIGO2 AMOT ANG ANGPTL4 ANK3 ANKLE2 ANKRA2 ANKRD65 APOBR APOL3 APOLD1 ARC ARHGAP25 ARHGAP31 ARID3A ARID3B ARID5A ARL4C ARNT2 ARRDC3 ASNS ATAD3A ATF3 ATF7IP ATG101 ATG4C ATOSA ATP13A3 ATP2A2 ATP2A3 ATP2B1 ATP2B2 ATP8B1 ATXN1 ATXN7L1 B3GLCT B3GNT7 B4GAT1 BANP BATF3 BBC3 BBS9 BBX BCAR3 BCAS3 BCAT1 BCL3 BEND3 BHLHE40 BMAL1 BMAL2 BMF BOC BRD8 BRINP1 BRIX1 BTBD8 BTG1 BTN3A1 BTN3A3 BYSL C11orf24 C14orf93 C15orf62 C1orf162 C1orf198 C1orf210 C1orf74 C2orf15 C4orf36 C5AR2 C9orf43 CA13 CA2 CACHD1 CACNB2 CADPS2 CAMSAP3 CARD14 CARD8 CASKIN1 CASTOR2 CBR4 CBX7 CCDC121 CCDC69 CCDC71L CCDC86 CCL2 CCN1 CCND1 CCNG2 CCNJ CCNL1 CCT6B CD14 CD58 CDC25A CDC42EP1 CDC42EP2 CDC6 CDK19 CDKN2C CDR2L CENPV CES3 CFAP184 CFAP70 CGNL1 CHAC1 CHD9NB CHDH CHML CHPF2 CHST11 CHSY1 CKMT2 CLCA4 CLDN1 CLDN4 CLEC2B CLK1 CLTRN CMTM8 CNN3 CNNM2 CNNM3 COQ8A CORO1A CORO1C COTL1 CPAMD8 CPEB3 CPLANE2 CREB3L1 CREBRF CRY1 CSRNP1 CSRP1 CXCL8 CXCR4 CYBRD1 CYP39A1 DAPK1 DAPK3 DAPP1 DBP DBT DCBLD2 DCUN1D5 DDAH1 DDX21 DEGS1 DEMA1 DENND2C DENND2D DEPP1 DEPTOR DGKD DHRS13 DHRS3 DHX37 DISP1 DKC1 DLG4 DNAI3 DNAJB11 DNAJB5 DNAJC2 DNAJC28 DNAJC3 DNM3 DNMBP DNTTIP2 DOCK8 DOT1L DPH2 DTL DUSP1 DUSP19 DUSP2 DUSP4 DUSP5 DUSP6 DUSP7 DUSP8 E2F1 ECHDC3 EDA EEF2KMT EEPD1 EFCAB6 EFHD2 EFNB2 EGFR EGR1 EHD1 EHD4 EIF2AK3 EIF4A2 EIF4EBP1 EMP1 ENAH ENDOD1 ENPP4 ENPP5 ENTPD7 EPOP ERMAP ERRFI1 ETS1 EVI2A EVI2B EXT1 EXTL1 EZH1 EZR F3 FABP4 FAM107B FAM111B FAM117A FAM117B FAM13A FAM149A FAM20C FAM227B FAM43A FAM78A FANCE FARP2 FAXDC2 FBLIM1 FBXL20 FBXO32 FBXO48 FCGBP FCMR FERMT2 FGD4 FGF1 FGFBP1 FICD FJX1 FN3K FOS FOSB FOSL1 FOXC1 FOXN3 FOXO4 FOXO6 FRAT1 FRRS1 FSCN1 FUOM FUS FUT3 G0S2 GAB1 GAB2 GABARAPL1 GADD45B GAR1 GARS1 GAS1 GATA3 GATAD2A GBE1 GBGT1 GBP1 GBP2 GEMIN4 GEMIN5 GFOD1 GINS2 GJB4 GKAP1 GLIPR1 GLUL GNG7 GNL2 GNL3 GNPNAT1 GPAT3 GPATCH4 GPC1 GPD1 GPR183 GRAMD1C GRAMD2A GRAMD2B GRAP2 GREB1 GRHL1 GRHL2 GRHL3 GRPEL1 GRWD1 GSDMB GTPBP4 H1-0 H2AC11 H2AC13 H2AC6 H2BC11 H2BC18 H2BC21 H2BC6 H2BC7 H2BC8 H2BC9 H3C6 H4C12 H4C14 H4C16 H4C5 HBEGF HBP1 HCN3 HDAC5 HECA HERPUD1 HES4 HHAT HIF1A HIVEP3 HLF HLX HMGB2 HMMR HNMT HNRNPAB HOMER1 HOMER2 HSD17B2 HSPA1A HSPA1B HSPA1L HSPA5 HSPA6 HYCC1 ICOSLG ID2 IER2 IER3 IFITM10 IKZF2 IL15RA IL1B IL1RN IL4R IL6R IL7R ILDR1 ING4 INPP5D INPP5J INSIG1 IQGAP2 IRS2 ITGA2 ITGA5 ITGB3 ITPKB ITPR1 JARID2 JUN JUNB KANSL1L KAT2B KBTBD3 KCNJ2 KCNK2 KCNQ3 KCNQ5 KCTD14 KIAA1217 KIZ KLF10 KLF15 KLF16 KLF2 KLF6 KLF9 KLHDC8B KLHDC9 KLHL24 KLK6 KLLN KMT5C KPNA2 KRCC1 LAD1 LCP1 LDHD LETMD1 LHFPL2 LIAS LIFR LIMS1 LIPE LIPG LIPH LMNB1 LOC102723996 LOC102724428 LONRF3 LPAR1 LPIN1 LRAT LRG1 LRP8 LRRC20 LRRC37B LRRC59 LSG1 LSR LTV1 LXN LYAR LYN MAFF MAFK MAGI3 MAK16 MAMLD1 MANF MAP1B MAP2K3 MAP2K5 MAP2K6 MAP3K14 MAP3K8 MARCHF9 MARS1 MAT2A MERTK MESP1 METTL1 MFAP2 MFSD2A MICAL2 MINDY1 MITF MLLT3 MOB3B MORN3 MORN4 MPV17L MREG MRTO4 MSC MSTO1 MT2A MTHFD1L MTHFD2 MUC15 MUC20 MYADM MYBBP1A MYBL2 MYBPC1 MYH9 MYL9 MYO1E N4BP2L1 N4BP3 NAA15 NAMPT NATD1 NBAS NCOA7 NCR3LG1 NECTIN2 NEDD9 NEMP1 NFATC2 NFE2L3 NFKBIZ NIP7 NIPAL1 NKX3-1 NOCT NOL6 NOLC1 NOP16 NOP2 NOP56 NOP58 NOTCH1 NR1D1 NR1D2 NR4A1 NR4A2 NR4A3 NRIP1 NRIP3 NSUN2 NT5DC3 NUDT13 NUFIP1 NUP35 NUS1 NXN NXT1 NYNRIN OARD1 OASL OSBP2 P2RX7 P2RY2 PAIP2B PAK1IP1 PAK3 PALD1 PALLD PALS2 PARD3B PARP16 PBDC1 PCDH9 PCED1B PCLO PDE12 PDE7A PDE9A PDF PDGFD PDGFRL PDIA4 PDK1 PDK4 PDLIM5 PECAM1 PELI2 PELI3 PFAS PGPEP1 PHEX PHF21A PHLDA1 PHLDA2 PHLDB1 PID1 PIERCE2 PIGW PIK3IP1 PINX1 PLAUR PLCB2 PLCL1 PLCL2 PLD6 PLEKHA6 PLEKHH1 PLEKHM3 PLEKHO1 PLIN2 PLK3 PLLP PLSCR4 PMAIP1 PMM2 PNO1 PNP PNPLA3 POLR1F POLR1G POP1 POTEJ PPARA PPARD PPARG PPAT PPFIBP2 PPIF PPM1K PPM1L PPP1R10 PPP1R15A PPP1R3B PPRC1 PRIM1 PRIMPOL PRKAA2 PRKAR2B PRKCE PRNP PROSER2 PRR7 PRSS22 PSAT1 PSD4 PSMD12 PSPN PTAFR PTCH1 PTGER2 PTGER4 PTHLH PTK2B PTPRE PTPRJ PTPRZ1 PTRH2 PUM3 PUS1 PUS7 PVR PXDC1 PXDNL PXMP4 PYCR3 QRICH2 R3HDM2 RAB26 RAB27A RAB43 RAD51 RAD52 RAI14 RALGAPA2 RALGPS1 RAPH1 RARA RASD1 RASL11A RASL11B RASSF3 RASSF5 RASSF6 RASSF8 RBBP8 RBBP8NL RBM12 RBM3 RCN3 REEP4 RELB RELT REPS2 RETREG1 RFC3 RFLNB RFTN2 RFX3 RGCC RHBDL1 RHOB RHOU RIMS3 RNASE4 RNF126 RNF152 RNF217 RNFT2 RORA RORC RPP25 RPS6KA5 RRP1 RRP12 RRP15 RRP7A RRP9 RRS1 RSRP1 RTN1 S1PR2 SACK1A SACS SAMD12 SAMD4A SASH1 SATB1 SBK1 SCAI SCFD2 SCNN1B SCNN1G SDC4 SDF2L1 SEH1L SELENOP SELPLG SEPSECS SEPTIN9 SERPINA3 SERPINB5 SERPINB8 SERPINE2 SESN1 SESN3 SESTD1 SETDB2 SFN SGK1 SGMS2 SH2B3 SH2D3C SH3PXD2B SH3RF1 SHB SIPA1L2 SIRPA SIRT4 SLAMF8 SLC12A6 SLC15A2 SLC1A4 SLC20A1 SLC20A2 SLC22A23 SLC25A15 SLC25A22 SLC25A25 SLC25A32 SLC25A40 SLC25A42 SLC35C1 SLC39A4 SLC41A2 SLC43A2 SLC45A4 SLC46A3 SLC5A1 SLC6A6 SLC6A9 SLC7A1 SLC7A11 SLC7A8 SLFN13 SMIM12 SMOX SMPDL3A SNORC SNPH SNTB1 SOCS2 SOCS3 SOWAHC SOX6 SOX9 SPAG1 SPEF2 SPHK1 SPRY2 SPRYD3 SRF SRFBP1 SRGAP3 SRSF5 SRXN1 SSBP2 SSH1 ST14 ST3GAL1 ST6GALNAC2 STAC3 STAT2 STEAP1 STK38L STOX1 STRIP2 STX11 SWT1 SYCP2 SYNE1 SYNE2 SYNGAP1 SYNJ2 SYT12 SYT17 TACSTD2 TAF13 TAGAP TAGLN TARS1 TBC1D30 TBCK TCAIM TCEANC TCF7 TCF7L1 TCP11L2 TDRD6 TEF TESK2 TFB2M TGFA TGFB2 TGFBR1 TGFBR3 TGIF1 TGM2 THAP2 THAP8 THBS1 TIA1 TIAM1 TIMM23B TIMM8A TJP2 TLCD3A TLE3 TLN2 TLNRD1 TLR2 TLR4 TLR5 TMC5 TMEM139 TMEM150C TMEM158 TMEM170B TMEM171 TMEM177 TMEM229B TMEM37 TMEM61 TMEM86A TMOD1 TMPRSS3 TMT1A TNC TNFRSF12A TNFRSF21 TNFSF10 TNFSF13B TNS2 TP53INP1 TPM1 TPM4 TPRG1 TPRN TPST2 TRANK1 TRAPPC9 TREM2 TRIB1 TRIB3 TRIL TRIM34 TRIM69 TRIM9 TRIO TRMT10C TRMT1L TRMT6 TRMT61A TSC22D3 TSLIG3A TSLP TTBK2 TUBA1B TUBA1C TUBA4A TUBB2A TUBB2B TUBB4B TUBB6 TWNK TXNIP UBE4B UBN2 UBXN2B UCK2 UFSP1 UGDH UHRF1 UNC5CL UNKL UPP1 URB2 USP51 UTP15 UTP25 UTP4 UTRN VASP VAV3 VCAM1 VCL VEGFA VLDLR VPS37B WARS1 WDR1 WDR3 WDR36 WDR4 XBP1 XDH YARS1 YPEL2 YPEL3 YWHAH ZBED8 ZBTB12 ZBTB20 ZBTB7C ZC3H12A ZC3H12C ZC3H6 ZC3HAV1L ZCWPW1 ZFP14 ZFP2 ZFP3 ZFP36 ZFP36L2 ZMYM3 ZMYND12 ZMYND15 ZNF100 ZNF233 ZNF239 ZNF296 ZNF35 ZNF404 ZNF425 ZNF443 ZNF467 ZNF587B ZNF608 ZNF630 ZNF697 ZNF703 ZNF737 ZNF749 ZNF843 ZNF862 ZSCAN31 ZSWIM4 ZYX
Column: jci-136-197311-s265.xlsx-S17-Supplementary_Table_17_Cluster_assignment_of_differentially_expressed_genes_in_MCF-12A_cells_stimulated_with_100nM_insulin

Genes (2372): AARS1 AARS2 ABCA1 ABCA13 ABCB9 ABCD4 ABCE1 ABCF1 ABCF2 ABHD11 ABHD18 ABHD5 ABL2 ABLIM3 ABRAXAS1 ABTB1 ACACB ACBD4 ACBD5 ACOT1 ACOT2 ACOT9 ACOX3 ACP6 ACSL4 ACSM3 ACTA1 ACTA2 ACTB ACTC1 ACTG1 ACTMAP ACTN1 ACTN4 ACTR3B ACVR2B ADAM19 ADAMTS5 ADAMTS9 ADCY6 ADCY8 ADGRE2 ADGRE5 ADGRG6 ADM2 ADO ADORA2B ADPRHL1 ADPRS ADRA1B ADRM1 AFAP1L1 AFG1L AFG2B AGAP5 AGER AGFG1 AGO4 AGPAT5 AHNAK2 AHR AIMP2 AJAP1 AK4 AKAP3 AKAP6 AKAP8 AKAP9 ALAD ALDH1A3 ALDH1B1 ALDH1L2 ALDH3A2 ALG10B ALG14 ALG2 ALKBH2 ALYREF AMD1 AMER1 AMIGO2 AMPD3 AMZ2 ANGPTL4 ANK1 ANK3 ANKAR ANKLE2 ANKRA2 ANKRD16 ANKRD27 ANKRD28 ANKRD33B ANKRD34A ANKRD40 ANKRD52 ANKRD65 ANKZF1 ANXA1 AP1G1 APCDD1L APOL4 APOL6 APOLD1 ARAP1 ARB2A ARC AREL1 ARF3 ARF4 ARF6 ARFIP2 ARHGAP17 ARHGAP18 ARHGAP31 ARHGAP32 ARHGAP5 ARHGDIA ARHGEF2 ARHGEF25 ARHGEF28 ARID1B ARID3A ARID4A ARID5A ARL17A ARL4C ARL6 ARMC8 ARPC5 ARPC5L ARRDC3 ARRDC4 ARSJ ARTN ASAP2 ASAP3 ASB6 ASNS ASPNAT ATAD3A ATAD3B ATF4 ATF5 ATF7IP ATG101 ATG16L1 ATG4C ATM ATOH8 ATOSA ATP13A3 ATP1A2 ATP1B1 ATP2A2 ATP2B1 ATP2C2 ATP6V0E1 ATP6V0E2 ATP8B1 ATP9A ATXN1 AVPI1 AXIN1 B3GLCT B4GALNT3 B4GALT2 B4GAT1 BAG2 BAG5 BAK1 BASP1 BATF3 BAZ1A BAZ2B BBS2 BBS4 BBX BCAP29 BCAR1 BCAR3 BCAT1 BCCIP BCL2L1 BCL3 BCOR BCORL1 BDNF BEGAIN BEND3 BEND7 BET1L BHLHA15 BHLHE40 BICD1 BID BIN1 BLOC1S3 BLTP1 BLTP3A BLZF1 BMAL2 BMERB1 BMF BMP2K BMS1 BNC1 BOC BOK BOLA1 BOP1 BPNT2 BRD8 BRD9 BRINP1 BRIP1 BRIX1 BRPF1 BTBD8 BTG1 BTN3A1 BTN3A2 BTN3A3 BYSL BZW1 C11orf24 C11orf71 C11orf96 C12orf43 C12orf60 C12orf76 C13orf46 C14orf93 C16orf86 C1orf162 C1orf198 C1orf216 C1orf74 C2orf68 C2orf69 C3orf52 C4orf33 C4orf36 C6orf132 C6orf141 C8orf33 C8orf58 C9orf85 CA13 CAB39 CABLES1 CALD1 CALR CAMK2D CAMK2N1 CAMKK2 CAMLG CAMSAP1 CAP1 CAPN14 CAPN15 CAPN2 CAPZA2 CARD10 CARD8 CARF CARNMT1 CARS1 CASP7 CAVIN1 CBARP CBFB CBLC CBR4 CBX6 CBX7 CCAR1 CCDC107 CCDC112 CCDC121 CCDC137 CCDC14 CCDC146 CCDC28A CCDC71L CCDC77 CCDC85B CCDC86 CCDC88C CCDC90B CCN1 CCN3 CCND1 CCND2 CCNG2 CCNH CCNJ CCNYL1 CCT2 CCT6A CCT6B CD14 CD274 CD276 CD58 CDC123 CDC25A CDC27 CDC42 CDC42EP1 CDC42EP2 CDCA4 CDCA7L CDCP1 CDH1 CDH10 CDH2 CDH3 CDK12 CDK18 CDK19 CDK5 CDK5R1 CDKN1A CDKN1B CDON CDR2L CDV3 CEBPG CEBPZ CEMIP2 CENPB CENPE CENPF CENPN CENPQ CENPV CEP170B CEP19 CEP192 CEP295 CEP44 CEP57 CEP85L CERS6 CES3 CETN3 CFAP46 CFDP1 CFL1 CGAS CHAC1 CHD1 CHD6 CHD7 CHD9NB CHDH CHERP CHML CHMP6 CHPF2 CHST11 CHST15 CHSY1 CHSY3 CIART CILK1 CISD3 CIT CITED4 CKAP2 CKAP4 CLASP1 CLCN6 CLIC1 CLIC4 CLINT1 CLIP2 CLMP CLN6 CNN2 CNN3 CNNM2 CNNM3 CNOT6L CNST CNTLN CNTRL COA4 COA5 COA7 COBLL1 COL4A1 COMMD5 COPRS COQ5 COQ8A COQ8B CORO1C COTL1 CPEB3 CPLANE1 CPS1 CPSF6 CRCT1 CREB3 CREB3L1 CREB3L2 CREB3L4 CREB5 CREBL2 CREBRF CRIM1 CRISPLD2 CROCC CROT CRY1 CSF1R CSNK1A1 CSNK1E CSRP1 CTNNAL1 CTPS1 CTSC CTTN CTU2 CUL2 CUL9 CXADR CXCL16 CXCL8 CYB561 CYB561D2 CYB5D2 CYCS CYP1B1 CYP2U1 CYP39A1 CYP3A5 CYP51A1 CYRIA DAAM1 DAGLA DAPK1 DAPK3 DAW1 DBF4B DBN1 DBT DCAF13 DCAF16 DCAF4 DCAKD DCBLD2 DCLRE1A DCP1B DCTPP1 DCUN1D5 DDAH1 DDB2 DDN DDX18 DDX19A DDX19B DDX20 DDX21 DDX24 DDX28 DDX31 DDX39A DDX3X DDX5 DDX51 DDX56 DEDD2 DEGS1 DEPTOR DEXI DGKD DGKG DHRS3 DHTKD1 DHX15 DHX30 DHX33 DHX36 DHX37 DHX58 DIAPH1 DIAPH3 DICER1 DIMT1 DIRAS1 DIS3 DKC1 DLG4 DLGAP4 DLL3 DLX2 DLX3 DLX5 DNAAF1 DNAAF2 DNAH6 DNAI3 DNAI4 DNAJB11 DNAJB4 DNAJB9 DNAJC2 DNAJC25 DNAJC3 DNAL4 DNASE1 DNPEP DNTTIP2 DOCK8 DOHH DOP1B DOT1L DPH2 DPH5 DPM1 DRD4 DRG1 DST DTD2 DUS3L DUSP1 DUSP14 DUSP19 DUSP23 DUSP3 DUSP4 DUSP5 DUSP7 DYM DYNC2H1 DYNC2LI1 DYRK1B DYRK2 DZIP1L DZIP3 E2F4 E2F5 E2F6 EBF1 EBNA1BP2 ECE2 ECHDC3 ECSIT EDA2R EDAR EDDM13 EDEM1 EDN1 EEF1E1 EEF2KMT EFCAB11 EFCAB7 EFHD2 EFNB2 EGFR EGR1 EGR3 EHBP1 EHD1 EHD4 EHHADH EIF1AX EIF2AK3 EIF2S1 EIF2S2 EIF3B EIF3J EIF4A2 EIF4A3 EIF4E EIF4EBP1 EIF4G1 EIF5A EIF5A2 EIF5B EIF6 ELAVL2 ELK1 ELMOD3 ELOA ELOC ELOVL7 EMC8 EMP1 EMP3 EN1 ENAH ENC1 ENDOD1 ENTPD7 EOLA2 EPG5 EPGN EPHA5 EPHX2 EPOP EPOR EPS8 EPS8L1 ERCC4 EREG ERF ERFE ERI2 ERMAP ERRFI1 ESF1 ESR1 ESYT3 ETF1 ETFBKMT ETS1 ETV1 ETV4 ETV5 ETV7 EVA1C EWSR1 EXOC3L1 EXOSC2 EXOSC3 EXOSC4 EXOSC6 EXOSC8 EXT1 EYA1 EZH1 EZR FABP3 FADS3 FAM107B FAM117B FAM124A FAM13A FAM13C FAM149B1 FAM168A FAM171A2 FAM20C FAM217B FAM219A FAM227A FAM241A FAM3C FAM43A FAM89A FAM8A1 FAM91A1 FAN1 FAR1 FARP2 FARSA FARSB FASTKD2 FASTKD3 FAXDC2 FBLIM1 FBXL16 FBXL20 FBXL6 FBXO32 FBXO45 FBXO48 FBXO8 FDXR FERMT2 FGD4 FGF2 FHL2 FIBIN FICD FJX1 FLAD1 FLG FLNA FLNC FLRT3 FMNL3 FN3K FNBP1 FNBP4 FNDC3A FNDC3B FOS FOSL1 FOXA1 FOXD1 FOXF2 FOXL1 FOXN3 FRS3 FRY FRYL FSCN1 FSD1L FTSJ1 FUBP1 FUBP3 FUS FUT8 FYTTD1 FZD2 G0S2 G3BP1 G3BP2 GAB1 GAB2 GABARAPL1 GABPB1 GABPB2 GABRA2 GADD45B GAL3ST4 GALNT3 GAPVD1 GAR1 GAREM2 GARS1 GASK1B GATA2 GATA3 GATAD1 GATAD2A GBE1 GBGT1 GBP1 GCLC GCLM GCSH GDF15 GDF6 GDF9 GDPD5 GEMIN2 GEMIN4 GEMIN5 GEMIN7 GFOD1 GFOD2 GHR GIPC1 GJA1 GJA3 GJC1 GJC2 GKAP1 GLCCI1 GLI3 GLI4 GLIPR1 GLRX GLRX5 GLS GMFB GMPPB GMPR GNA12 GNA15 GNAO1 GNB4 GNG2 GNG5 GNL2 GNL3 GNPNAT1 GOLGA6L9 GOLPH3 GORASP2 GPAM GPATCH4 GPC1 GPD1L GPHN GPR137 GPR137C GPR157 GPR176 GPRC5A GPRIN1 GPT2 GRAMD2A GRAMD2B GREB1 GRHL3 GRK3 GRK5 GRPEL1 GRPEL2 GRWD1 GSPT1 GSTO1 GTF2A2 GTF2H4 GTF3C4 GTF3C6 GTPBP4 GXYLT2 GYPC H1-0 H2AC11 H2AC25 H2AC6 H2AX H2BC21 H3C6 H4C16 HABP4 HACD1 HAS2 HAUS2 HAUS4 HAUS6 HBP1 HCFC1 HCN2 HDAC2 HDDC3 HEATR1 HEATR3 HECA HECTD4 HECW1 HELZ HENMT1 HERPUD1 HES4 HEXIM2 HIF1A HILPDA HIVEP3 HK2 HLF HLTF HMGA2 HMGB2 HMGXB3 HMOX1 HMOX2 HNRNPA0 HNRNPA3 HNRNPAB HNRNPD HNRNPDL HNRNPF HNRNPR HOMER1 HOMER2 HOMER3 HOXA11 HOXB13 HOXB3 HOXB4 HOXB5 HOXB6 HOXB9 HOXC13 HOXC6 HOXC8 HPCAL1 HPDL HPS6 HROB HS3ST3A1 HS3ST3B1 HSD11B2 HSD17B11 HSP90B1 HSPA13 HSPA4 HSPA5 HSPA6 HSPA9 HTR1B HTR7 HYAL2 HYCC1 HYOU1 IBTK ICE1 ID2 IFFO2 IFI44L IFIT2 IFRD1 IFRD2 IFT172 IFT57 IGBP1 IGIP IKBKG IL12A IL15RA IL1A IL1RAP IL4R IL6 IL6ST ILK ILKAP IMP3 IMP4 ING4 INKA2 INPP4B INPP5D INSIG1 INSR INSYN2A INSYN2B INTS3 INTS8 IP6K3 IPO4 IQCN IQSEC1 IRAK1 IRAK1BP1 IRAK3 IRAK4 IRF1 IRF6 IRS2 ISG20L2 ISM1 ITCH ITGA1 ITGA2 ITGA3 ITGA5 ITGA6 ITGAV ITGB1 ITGB3 ITGB3BP ITGB4 ITPKB ITPRIP IWS1 JAKMIP3 JARID2 JMJD4 JMJD6 JMY JPH1 JPT1 KANTR KAT6B KATNAL2 KAZN KBTBD3 KBTBD7 KCNB1 KCNG1 KCNJ15 KCNK2 KCNQ5 KCTD10 KCTD12 KCTD14 KCTD15 KCTD16 KCTD18 KCTD5 KHDRBS1 KIAA1586 KIF21B KIF3C KIF5B KIFC3 KIZ KLC4 KLF12 KLF15 KLF16 KLF8 KLF9 KLHDC1 KLHDC2 KLHL12 KLHL18 KLHL2 KLHL24 KLHL38 KLLN KLRG2 KMT5C KNSTRN KPNA2 KPNA3 KPNA4 KPNA5 KRABD2 KRCC1 KRI1 KRT18 KRT23 KRT34 KRT75 KTI12 LACTB LACTB2 LAD1 LAMA1 LAMA5 LAMB1 LARP1 LARP1B LARP4 LCA5 LDAH LDHA LETM1 LETMD1 LHFPL2 LHX4 LIAS LIF LIFR LIMA1 LIMS1 LIMS2 LIN7B LIN9 LINS1 LIPE LIPG LIPH LLPH LMBRD2 LMLN LMNB2 LMO4 LMO7 LMOD1 LNPK LOC102724159 LONRF1 LONRF3 LPIN1 LRAT LRCH1 LRFN1 LRFN4 LRG1 LRP1 LRP12 LRP8 LRRC28 LRRC3 LRRC37A2 LRRC37B LRRC42 LRRC59 LRRC8C LRRCC1 LRRFIP1 LRRFIP2 LRRK2 LRWD1 LSG1 LSR LTV1 LXN LYAR LYN LYPD1 LYPD6B LYPLA2 LYSMD2 LZTS2 MAB21L4 MACIR MAFK MAK MAK16 MAMDC2 MAML3 MAMLD1 MANBA MANF MAP1B MAP2K1 MAP2K3 MAP2K5 MAP2K6 MAP3K11 MAP3K12 MAP3K14 MAP3K21 MAP3K4 MAP3K5 MAP3K9 MAP6D1 MAP7D1 MAPDA MAPRE1 MARCHF3 MARCHF8 MARCKSL1 MARF1 MARS1 MARS2 MAT2A MAT2B MATCAP1 MBD5 MBNL2 MBNL3 MCAM MCAT MCC MCMBP MCMDC2 MCU MDFI MED22 MEF2A MESD METRNL METTL1 METTL16 METTL25B MEX3A MFHAS1 MFN1 MFSD12 MGAM MGAT2 MICAL2 MICAL3 MIDN MIEF1 MIEF2 MIMS1 MINDY1 MIS18BP1 MITF MKS1 MLLT3 MMAB MMP15 MMS22L MNT MOB3A MOCOS MOCS1 MORF4L2 MORN4 MPHOSPH10 MPHOSPH9 MPP3 MPRIP MR1 MRAS MREG MRPL14 MRPL17 MRPL20 MRPL36 MRPL47 MRPS17 MRPS23 MRTO4 MSANTD3 MSC MSH3 MSRB3 MSTO1 MSX1 MT1E MT1X MT2A MTAP MTCL1 MTDH MTERF3 MTF1 MTHFD1L MTHFD2 MTMR2 MTPAP MTRR MTUS1 MUTYH MVB12B MVK MXRA7 MYADM MYBBP1A MYC MYCBPAP MYH9 MYL12A MYL9 MYO1B MYO1E MYO1F MYO5C MYOM1 MYORG MYPN NAA15 NAA20 NAA25 NAA50 NACC1 NAF1 NAIF1 NAMPT NANP NANS NAP1L3 NARF NATD1 NAV3 NBAS NBR1 NCAPD2 NCOA7 NCR3LG1 NCS1 NDRG3 NDST1 NECTIN1 NECTIN2 NEFL NEK9 NEMP1 NETO2 NEU1 NFE2L1 NFE2L3 NFKB1 NFKB2 NFKBIL1 NFYB NHLRC3 NIBAN2 NIFK NIP7 NIPA2 NIPAL3 NIPAL4 NKD1 NKRF NKX2-8 NLRC3 NLRX1 NMD3 NMNAT1 NMT2 NOAZFP NOC4L NOCT NOL10 NOL11 NOL6 NOL7 NOL9 NOLC1 NOM1 NOP10 NOP14 NOP16 NOP2 NOP56 NOP58 NOP9 NOTCH1 NPAS1 NPAS2 NPC1 NPLOC4 NR1D2 NR1H3 NR2C2AP NR3C1 NR4A1 NR4A3 NRF1 NRIP1 NRP1 NSFL1C NSUN2 NT5DC1 NT5M NTMT1 NTPCR NUCLEOLIN NUDCD1 NUDT11 NUDT13 NUDT19 NUDT2 NUDT7 NUFIP1 NUMBL NUP153 NUP35 NUP50 NUP98 NUPR1 NUS1 NXN NXT1 OARD1 OBI1 ODC1 OGFOD1 OMA1 OPHN1 OPRL1 ORAI2 ORAI3 OSBP2 OSBPL6 OSER1 OSMR OSR1 OTUD6B OXSR1 P2RX5 PA2G4 PABPC5 PACSIN2 PAFAH2 PAG1 PAICS PAIP2B PAK1IP1 PALB2 PALLD PALM2AKAP2 PALMD PALS2 PAN2 PANX1 PAQR5 PAQR7 PARD6B PARP9 PATL1 PAX8 PBDC1 PBX1 PCBP1 PCCA PCDH9 PCDHB15 PCDHGC3 PCF11 PCK2 PCLO PCMTD1 PCMTD2 PCNT PCSK7 PCYOX1 PCYOX1L PCYT1A PDCD11 PDCD1LG2 PDCD2L PDCD4 PDCL3 PDE12 PDE1A PDE6D PDE7A PDE8B PDF PDIA4 PDIA6 PDK1 PDK2 PDLIM5 PDLIM7 PDP1 PDP2 PDZD8 PEA15 PEAK1 PECAM1 PECR PEG10 PELI1 PELI2 PELI3 PELP1 PERM1 PES1 PEX1 PEX3 PEX6 PFDN2 PFKP PGBD4 PGBD5 PGM2L1 PGP PHAX PHC2 PHETA2 PHF21A PHF7 PHLDA1 PHLDA2 PHRF1 PICALM PID1 PIGP PIGV PIGW PIK3CA PIM2 PINX1 PIP5K1C PITPNB PITX1 PKDREJ PLA2G6 PLAG1 PLAGL2 PLAT PLCL1 PLD6 PLEK2 PLEKHA4 PLEKHA6 PLEKHG2 PLEKHG6 PLEKHH1 PLEKHM3 PLEKHN1 PLEKHO1 PLIN2 PLK2 PLLP PLSCR4 PLXNA2 PMFBP1 PMM2 PMP22 PMPCA PNO1 PNP PNPLA3 PNPT1 POGK POLA1 POLI POLL POLN POLR1A POLR1B POLR1C POLR1E POLR1F POLR1G POLR2B POLR3G POLR3H POLR3K POM121 POM121C POMP POP1 POP7 POPDC3 PORCN POU2F1 POU2F2 PPAN PPARA PPARD PPARG PPAT PPIF PPIL3 PPIL4 PPM1B PPM1G PPM1L PPM1M PPP1R10 PPP1R15B PPP1R18 PPP1R26 PPP1R3C PPP1R3F PPP1R8 PPP2CB PPP3R1 PPP4C PPP4R1 PPRC1 PRCC PRDM4 PRELID1 PRICKLE1 PRIM1 PRKAA1 PRKCE PRKG2 PRMT2IP PRNP PROSER2 PROX1 PRPF19 PRPF4 PRPS1 PRR5 PRR7 PRRC1 PRRT1 PRUNE2 PRXL2C PSAT1 PSD3 PSD4 PSMA3 PSMA5 PSMB2 PSMC1 PSMC2 PSMC4 PSMD11 PSMD12 PSMD14 PSMD7 PSMD9 PSME3 PSME4 PSMG1 PSMG4 PSPC1 PTAFR PTCH1 PTCHD4 PTGER2 PTH1R PTK2B PTP4A2 PTPN1 PTPN12 PTPN14 PTPN4 PTPN6 PTPRE PTRH2 PTX3 PUF60 PUM3 PUS1 PUS7 PVR PWP1 PWWP2B PXMP4 PYCR3 PYROXD2 QRICH2 QTRT2 R3HDM2 RAB11FIP5 RAB1A RAB20 RAB22A RAB27A RAB32 RAB35 RAB36 RAB38 RAB3A RAB3IL1 RAB40C RAB43 RAD23B RAD52 RAD54L2 RAI1 RAI14 RALGAPA2 RAN RANBP1 RANBP3L RAP1B RAPH1 RARA RARS1 RASEF RASSF3 RASSF5 RASSF8 RB1CC1 RBBP8 RBL2 RBM12 RBM15 RBM24 RBM25 RBM28 RBM43 RBMS3 RBPMS2 RCAN1 RCBTB2 RCE1 RCL1 RCOR1 RDH10 RECQL5 REEP4 REL RELB RELT RETREG1 RETREG3 REV3L REXO4 RFK RFLNB RFWD3 RFX3 RGS16 RGS19 RGS2 RGS20 RHOBTB1 RHOQ RHOU RIF1 RIMKLB RIMS2 RIMS3 RIOK1 RIOX1 RIPK4 RLIG1 RMND1 RNASEH1 RNF126 RNF145 RNF152 RNF170 RNF213 RNF217 RNF38 RNF39 RNF4 RNPS1 RORA RORB RPA2 RPAIN RPF1 RPF2 RPIA RPL7L1 RPP25 RPP38 RPP40 RPS6KA3 RPS6KA4 RPS6KA5 RPS6KB1 RPUSD2 RRAGA RRBP1 RREB1 RRM2B RRN3 RRP1 RRP12 RRP15 RRP1B RRP36 RRP7A RRP8 RRP9 RRS1 RSU1 RTKN RTKN2 RTL10 RTN4 RUNX1 RXRB S100A1 S100A10 S100A16 S100A7 S1PR2 SACK1B SACK1F SACK1H SACS SAMD11 SAMD12 SAMD4A SAMD9 SAR1A SASH1 SATB2 SAXO6 SBDS SBNO2 SCAND1 SCARF1 SCRN3 SDAD1 SDC1 SDF2L1 SDHAF4 SEC14L1 SEC14L2 SEC23IP SEC24D SEC31B SEC61B SEC61G SEH1L SEL1L SELENOI SELENOS SEMA3A SEMA3F SEMA6A SEMA6C SEMA7A SENP3 SENP8 SEPSECS SEPTIN4 SEPTIN9 SERPINB13 SERPINB3 SERPINB5 SERPINE2 SESN1 SESN2 SESN3 SESTD1 SETDB2 SETX SF1 SF3B4 SFPQ SGMS2 SGTB SH2B3 SH2D3A SH2D3C SH2D4A SH2D5 SH3BGRL2 SH3BGRL3 SH3BP1 SH3BP2 SH3GL1 SH3KBP1 SH3PXD2A SH3PXD2B SH3RF1 SH3RF3 SH3TC1 SH3TC2 SH3YL1 SHB SHC3 SHISAL1 SHOX2 SHROOM3 SIAH2 SIK2 SINHCAF SIPA1L1 SIPA1L2 SIPA1L3 SIRPA SIRT3 SIRT4 SIRT5 SIX1 SIX2 SIX4 SIX5 SKIDA1 SLBP SLC12A2 SLC12A6 SLC13A4 SLC16A1 SLC16A14 SLC16A3 SLC17A9 SLC19A1 SLC1A4 SLC1A5 SLC20A1 SLC20A2 SLC24A1 SLC25A13 SLC25A15 SLC25A21 SLC25A22 SLC25A25 SLC25A32 SLC25A33 SLC25A40 SLC26A9 SLC27A1 SLC29A3 SLC2A1 SLC2A6 SLC31A1 SLC35A2 SLC35A5 SLC35B1 SLC35C1 SLC35D2 SLC35E2B SLC35E4 SLC35F6 SLC36A1 SLC37A2 SLC38A1 SLC38A4 SLC39A14 SLC39A4 SLC3A2 SLC41A2 SLC52A2 SLC60A1 SLC61A1 SLC66A1 SLC66A2 SLC6A6 SLC6A9 SLC71A2 SLC7A1 SLC7A11 SLC7A5 SLC7A6 SLCO5A1 SLITRK5 SLK SLX9 SMAD3 SMAD6 SMAGP SMARCA2 SMC2 SMIM10L2A SMIM12 SMIM14 SMN2 SMOX SMPDL3A SMTN SNAP25 SNAPC1 SNAPC4 SNRNP48 SNRPB SNRPB2 SNRPD1 SNU13 SNX8 SOCS2 SOCS3 SORBS2 SOWAHC SOX13 SOX4 SP6 SPAG1 SPAG9 SPATA2L SPATA7 SPEF2 SPG11 SPHK1 SPIN4 SPIRE2 SPOCD1 SPRED1 SPRED2 SPRR1A SPRR2D SPRR2E SPRY4 SPRYD3 SPSB1 SPSB2 SQLE SQOR SRA1 SRC SREBF1 SRF SRFBP1 SRGAP2 SRGAP2B SRGAP3 SRM SRP19 SRPK1 SRRT SRSF2 SRSF3 SSB SSBP1 SSBP2 SSTR5 ST3GAL1 ST3GAL6 ST6GALNAC2 ST8SIA1 STAMBPL1 STAT2 STC1 STC2 STEAP1 STK10 STK38L STN1 STON1 STX11 STX12 SULF1 SUOX SURF4 SURF6 SUV39H2 SWT1 SYNCRIP SYNE1 SYNE2 SYNGAP1 SYNJ2 SYPL2 SYT12 SYTL2 SZRD1 TAF12 TAF13 TAF1A TAF5L TAF8 TAF9 TAGLN TANC2 TAP1 TARS1 TARS2 TAS2R4 TASOR2 TATDN2 TATDN3 TBC1D17 TBC1D30 TBC1D9 TBCCD1 TBX2 TCAF1 TCAIM TCEA3 TCEAL3 TCEANC TCEANC2 TCERG1 TCF4 TCF7 TCF7L1 TCP11L2 TEAD3 TEKTIP1 TES TESK2 TEX10 TEX2 TEX22 TFAM TFAP4 TFB2M TFCP2L1 TFDP2 TFPI2 TFRC TGFB1I1 TGFB2 TGFBR1 TGFBR3 TGFBR3L TGIF1 TGM1 TGM2 TGS1 THAP2 THBS1 THBS2 THNSL1 THRA TIA1 TIAM1 TIAM2 TICAM1 TIMM10 TIMM10B TIMM17A TIMM22 TIMM23 TIMM50 TIMM8A TINF2 TIPE3 TJP2 TK2 TKT TLCD1 TLCD3A TLCD5 TLN2 TLNRD1 TLR2 TLR3 TM7SF3 TMA16 TMCC2 TMCC3 TMCO4 TMED5 TMED7 TMEM116 TMEM139 TMEM143 TMEM144 TMEM158 TMEM165 TMEM170B TMEM177 TMEM184A TMEM201 TMEM204 TMEM208 TMEM222 TMEM233 TMEM242 TMEM254 TMEM38A TMEM41A TMEM42 TMEM51 TMEM65 TMEM70 TMSB4X TMT1A TMTC1 TNC TNFAIP2 TNFRSF10A TNFRSF10C TNFRSF12A TNFRSF1B TNFRSF21 TNFSF10 TNFSF12 TNIP1 TNRC6B TNRC6C TOB1 TOE1 TOGARAM2 TOMM34 TOMM40 TOMM5 TOP1 TOP2A TP53INP1 TP53RK TP53TG3D TP63 TP73 TPBG TPM1 TPM2 TPM3 TPM4 TPPP TPRN TPST2 TRAF3 TRAF5 TRANK1 TRAPPC14 TRERF1 TRIB2 TRIB3 TRIM27 TRIM47 TRIM52 TRIM6 TRIM66 TRIM68 TRIM69 TRIO TRIQK TRIT1 TRMT10C TRMT1L TRMT6 TRMT61A TRNT1 TRPM2 TSC22D3 TSFM TSGA10 TSHZ2 TSLIG3A TSLP TSNARE1 TSPAN2 TSPAN9 TSR1 TSSK4 TTBK2 TTC33 TTLL1 TTLL5 TTYH1 TTYH3 TUBA1B TUBA1C TUBA4A TUBB TUBB2A TUBB2B TUBB3 TUBB4B TUBB6 TUBE1 TUBG1 TULP3 TUT7 TWNK TXNDC11 TXNDC9 TXNIP TXNRD1 TYMP UACA UAP1 UBA2 UBALD1 UBAP1 UBB UBE2D2 UBE2J1 UBE2K UBE2N UBE2S UBE3C UBE4B UBIAD1 UBL3 UBN2 UBR7 UBXN2B UCHL3 UCK2 UFSP1 UGDH ULBP3 ULK1 UMAD1 UMPS UNC13B UNKL UPP1 UQCC5 URB1 URB2 USP10 USP12 USP36 USP42 USP48 USP49 USP51 UTP11 UTP15 UTP18 UTP20 UTP25 UTP3 UTP4 UTP6 VANGL1 VANGL2 VASP VCAM1 VCL VCP VDR VEGFA VGF VKORC1L1 VLDLR VMP1 VPS18 VPS37B VWA8 WAPL WARS1 WBP2NL WDR1 WDR17 WDR27 WDR3 WDR31 WDR35 WDR36 WDR4 WDR43 WDR45B WDR46 WDR5 WDR7 WDR74 WDR75 WDR77 WEE1 WIPF1 WNT5B WTAP WTIP WWC1 WWTR1 XBP1 XDH XPC XPO4 XPO5 XPO6 XRCC1 XYLT1 YAP1 YARS1 YDJC YPEL2 YPEL3 YPEL4 YTHDC1 YTHDF1 YTHDF2 YWHAG YWHAH ZBED4 ZBED8 ZBTB18 ZBTB2 ZBTB22 ZBTB24 ZBTB25 ZBTB42 ZBTB43 ZBTB7C ZC3H15 ZC3H6 ZC3HAV1 ZC3HAV1L ZDBF2 ZDHHC18 ZEB1 ZEB2 ZER1 ZFHX4 ZFP2 ZFP3 ZFP37 ZFP90 ZFR ZHX2 ZKSCAN1 ZKSCAN3 ZMIZ1 ZMPSTE24 ZMYND8 ZNF121 ZNF143 ZNF181 ZNF202 ZNF207 ZNF239 ZNF248 ZNF254 ZNF26 ZNF263 ZNF277 ZNF281 ZNF296 ZNF302 ZNF311 ZNF316 ZNF335 ZNF33B ZNF35 ZNF365 ZNF385A ZNF398 ZNF407 ZNF416 ZNF425 ZNF44 ZNF446 ZNF467 ZNF474 ZNF483 ZNF488 ZNF510 ZNF517 ZNF518A ZNF519 ZNF524 ZNF526 ZNF529 ZNF546 ZNF574 ZNF584 ZNF587B ZNF593 ZNF597 ZNF599 ZNF605 ZNF608 ZNF618 ZNF639 ZNF658 ZNF678 ZNF680 ZNF688 ZNF695 ZNF696 ZNF697 ZNF710 ZNF749 ZNF775 ZNF778 ZNF787 ZNF836 ZNF862 ZNF91 ZNFX1 ZNG1A ZNHIT6 ZNRD2 ZNRF3 ZRANB3 ZSCAN26 ZSCAN31 ZSWIM3 ZSWIM5 ZYX
Column: jci-136-197311-s265.xlsx-S18-Supplementary_Table_18_Genes_altered_by_100nM_insulin_in_an_Akt-dependent_manner_in_MCF-12A_cells

Genes (158): AARS2 ABHD11 ACACB ACOT2 ACOT9 ACP6 ACSM3 AGPAT5 AK4 ALDH1B1 ALDH1L2 ALDH3A2 ASPNAT ATAD3A ATAD3B BAK1 BCL2L1 BID BOK BOLA1 C2orf69 CBR4 CCDC90B CHDH CISD3 COA4 COA5 COA7 COQ5 COQ8A COQ8B CPS1 CROT CRY1 CYCS DBT DCAKD DDX28 DHTKD1 DHX30 ECHDC3 ECSIT EHHADH EPHX2 ETFBKMT FASTKD2 FASTKD3 FDXR FLAD1 GCSH GLRX5 GLS GOLPH3 GPAM GPT2 GRPEL1 GRPEL2 HPDL HSPA9 LACTB LACTB2 LETM1 LETMD1 LIAS MARS2 MCAT MCU MFN1 MIEF1 MIEF2 MIMS1 MMAB MOCS1 MRPL14 MRPL17 MRPL20 MRPL36 MRPL47 MRPS17 MRPS23 MSRB3 MTERF3 MTHFD1L MTHFD2 MTPAP MUTYH NBR1 NLRX1 NOCT NSUN2 NT5M NUDT13 NUDT19 NUDT2 OMA1 PABPC5 PAICS PCCA PCK2 PDE12 PDF PDK1 PDK2 PDP1 PDP2 PLD6 PMPCA PNPT1 PPIF PRELID1 PTRH2 PUS1 PXMP4 RFK RMND1 RNASEH1 RPIA SCO2 SDHAF4 SIRT3 SIRT4 SIRT5 SLC25A13 SLC25A15 SLC25A21 SLC25A22 SLC25A25 SLC25A32 SLC25A33 SLC25A40 SSBP1 SUOX TARS2 TCAIM TFAM TFB2M THNSL1 TIMM10 TIMM10B TIMM17A TIMM22 TIMM23 TIMM50 TIMM8A TK2 TMEM143 TMEM177 TMEM65 TMEM70 TOMM34 TOMM40 TOMM5 TRIT1 TRMT10C TRNT1 TSFM TXNRD1 VWA8
Column: jci-136-197311-s265.xlsx-S19-Supplementary_Table_19_Mitochondrial_genes_altered_by_100nM_insulin_in_an_Akt-dependent_manner_in_MCF-12A_cells

Genes (340): ABCB10 ABCD1 ABCD3 ACACB ACADSB ACAT1 ACLY ACOT13 ACOT7 ACSF2 ACSL1 ACSS1 ADCK5 AGPAT4 AGPAT5 AIFM3 AK4 AKAP1 ALDH18A1 ALDH1B1 ALDH1L1 ALDH1L2 ALDH2 ALDH4A1 APEX1 ARL2 ARMC10 ARMCX1 ATP23 ATP5F1B ATP5F1C ATP5F1D ATP5F1E ATP5MC1 ATP5MC3 ATP5ME ATP5MF ATP5MG ATP5MJ ATP5MK ATP5PB ATP5PD ATP5PF ATP5PO BAD BAK1 BBC3 BCAT2 BCKDHA BCKDHB BCL2 BCL2L1 BCL2L11 BCL2L13 BCS1L BID BIK BNIP3 BNIP3L BOLA3 BPHL CARS2 CASP3 CAT CBR3 CBR4 CHCHD10 CHCHD2 CHCHD6 CISD1 CISD3 CLYBL CMC2 COA3 COA6 COMTD1 COQ10B COQ7 COQ8A COX14 COX17 COX20 COX5A COX5B COX6A1 COX6B1 COX6C COX7A2 COX7A2L COX7B COX8A COXFA4 CPT1A CYB5B CYB5R3 CYC1 CYCS DBI DCXR DGLUCY DHRS1 DMAC2 DNAJC15 DNAJC28 DNAJC4 DTYMK DUT EFHD1 EHHADH ENDOG ETFB ETFBKMT FAM162A FAM185A FASN FASTKD5 FMC1 FPGS FUNDC2 GADD45GIP1 GATD3 GCAT GCSH GLRX5 GLS GOLPH3 GPD2 GPT2 GPX1 GRHPR GSTK1 HADH HDHD3 HEBP1 HIGD1A HIGD2A HPDL HSDL2 HSPD1 HSPE1 HTATIP2 HTRA2 IDH2 IDH3A IDI1 IFI27 KGD4 LACTB2 LDHB LDHD LETM2 LYRM7 MARS2 MCRIP2 MCUR1 MDH2 ME3 MGARP MGST1 MGST3 MICOS10 MICOS13 MIX23 MMAA MPC1 MPC2 MPST MPV17L MRM3 MRPL12 MRPL14 MRPL18 MRPL19 MRPL20 MRPL23 MRPL27 MRPL28 MRPL33 MRPL42 MRPL51 MRPL54 MRPL57 MRPL58 MRPS11 MRPS14 MRPS15 MRPS18C MRPS21 MRPS24 MRPS25 MRPS26 MRPS28 MRPS6 MRRF MSRB3 MTHFD1L MTHFD2 MTRES1 MTRF1L MYO19 NADK2 NBR1 NDUFA1 NDUFA11 NDUFA12 NDUFA13 NDUFA2 NDUFA3 NDUFA5 NDUFA8 NDUFA9 NDUFAB1 NDUFAF3 NDUFAF4 NDUFAF5 NDUFAF7 NDUFAF8 NDUFB10 NDUFB2 NDUFB3 NDUFB4 NDUFB6 NDUFB7 NDUFB8 NDUFB9 NDUFC1 NDUFC2 NDUFS1 NDUFS5 NDUFS6 NDUFS7 NDUFS8 NDUFV2 NDUFV3 NFU1 NME4 NOCT NT5DC2 NUDT13 NUDT19 NUDT2 NUDT5 OCIAD2 OXCT1 PCCA PDE12 PDHX PDK2 PDK3 PDK4 PDPR PDSS1 PDSS2 PET100 PINK1 PITRM1 PLGRKT PLPBP PLSCR3 PNPLA8 PNPO PPM1K PRDX2 PRDX3 PRDX5 PRELID1 PRELID2 PRELID3B PRKACA PRORP PRXL2A PTGES2 PUSL1 PXMP4 PYCR1 QDPR QRSL1 ROMO1 SARDH SDHB SDHC SDHD SDSL SFXN1 SFXN2 SFXN3 SFXN5 SHMT2 SLC25A10 SLC25A12 SLC25A13 SLC25A15 SLC25A18 SLC25A22 SLC25A25 SLC25A27 SLC25A33 SLC25A35 SLC25A39 SLC25A4 SLC25A45 SLC25A48 SLC25A53 SLC8B1 SLIRP SMDT1 SND1 SPRYD4 STOML2 SUCLG2 SUOX TAMM41 TIMM10B TIMM13 TIMM17A TIMM22 TIMM23 TIMM8B TIMM9 TMEM126A TMEM14C TOMM40 TOMM6 TRIAP1 TRMT5 TSFM TSPO TST TSTD1 TXNRD2 UCP2 UQCC2 UQCC3 UQCR10 UQCR11 UQCRB UQCRC1 UQCRQ VPS13D YARS2
Column: jci-136-197311-s265.xlsx-S21-Table_S21_Differentially_expressed_mitochondrial_genes_in_HC11_cells_treated_with_100_nM_insulin_for_8_hours

Paper: PMC13668628
